Paper: PMC10122615
Gene lists read by software from the paper's tables and supplementary files (Rummagene). Names were converted to human gene symbols, whatever the organism studied; row order is not kept.

Column: 11864_2023_Article_1066.nxml--CD33
Caption: including monoclonal antibodies, drug-, -toxin and radionuclide antibody conjugates, bi-specific antibodies and others (Table **1**)  Antibody-based therapies of acute myeloid leukemiaCD38CD33CD123CD45PD-1/-1LCTLA-4
Genes (5): CD33, CD38, CTLA4, IL3RA, PTPRC
